Paper: PMC12568679
Source: Rummagene, which extracts columns of genes from supplementary tables. Genes are given as human symbols even where the study used another organism, and not in the table's order.

Column: Table_1.xlsx-Table_S2-Statistical_data_on_phenotypic_traits_and_differentially_expressed_genes
Genes (5): C5 EDNRB EGR3 FGF7 HPGD
